Paper: PMC13759488
Gene lists read by software from the paper's tables and supplementary files (Rummagene). Names were converted to human gene symbols, whatever the organism studied; row order is not kept.

Column: v1.xml-TABLE_3-Gene; DataSheet4.csv--gene; DataSheet6.csv--gene; DataSheet7.csv--gene
Genes (13): ADM, AKR1B1, CD207, EED, FMO3, GSTA1, HEXA, LBR, NEU1, SMPD2, TM7SF2, TNNI2, VEGFA

Column: Table1.docx-3-Gene
Genes (24): ADM, AKR1B1, BIRC3, CD207, EED, FMO1, FMO3, GALNT2, GAMT, GSTA1, HEXA, LBR, NAAA, NEU1, NT5C2, OLR1, PLCD1, SAT1, SMPD2, SOAT1, STK3, TM7SF2, TNNI2, VEGFA
